Paper: PMC1828694
Gene lists read by software from the paper's tables and supplementary files (Rummagene). Names were converted to human gene symbols, whatever the organism studied; row order is not kept.

Column: pgen.0030042.st001.doc-0-Gene
Caption: genes. The genes and the number of SNPs assayed for each are shown in **Table S1**  Genes Investigated as Candidates for Breast Cancer Susceptibility by Pathway(137 KB DOC)  Click here for additional data file
Genes (53): CDKN1B, MED1, ATRX, EMSY, IGF1R, BRCA2, SIPA1, E2F5, CCND3, TGFB1, TP53, CDKN2C, CCND1, CDK12, IGF1, GRB7, IKZF3, BARD1, IGF2, CDKN2A, PPP1R1B, ATM, BRIP1, RAD51C, CCND2, MRE11, STARD3, CDKN2B, CDK4, RAD52, LIG4, ATR, XRCC3, VEGFA, EGF, CCNE1, NEUROD2, CHEK2, BRCA1, CDK6, RB1, RAD50, CDKN2D, XRCC2, CDKN1A, RAD51, CHEK1, CDK2, FBXW7, MDM2, IL10, ERBB2, IGFBP3

Column: pgen.0030042.st001.doc-0-Gene_1
Genes (57): ADH1C, PTPRJ, PTGDS, ABL1, STS, SETDB1, CAT, ESR2, MMP2, PPP1CB, PRDM2, SHBG, SOD1, CYP19A1, TXN2, SULT1E1, GSR, KLF11, ADAM17, AURKA, TXNRD1, FASLG, ICAM5, CASP8, ADH1A, TBXAS1, PTGS2, NR1I2, GPX1, PCNX3, EHMT1, SOD2, NUMA1, MTHFR, DNMT3B, GPX4, TXNRD2, MMP8, HDAC5, PTGIS, COMT, ADH1B, DNMT3A, CSTF1, ITGB1BP1, MMP13, MBD2, HDAC2, PGR, MUS81, EHMT2, DNMT1, RELA, TXN, PTGES, ESR1, PTGS1
